Paper: PMC8323095
Source: Rummagene, which extracts columns of genes from supplementary tables. Genes are given as human symbols even where the study used another organism, and not in the table's order.

Column: 12544_2021_501_MOESM1_ESM.docx-5-Sub-criterion
Caption: five relevant experts towards six LMD modes in Belgrade are provided in Supplementary Table **S1**  Additional file 1: Table S1. Linguistic evaluations for the LMD modes. Table S2. The picture fuzzy evaluation matrices for the LMD modes. Table S3. Linguistic importance evaluations for the criteria of the LMD mode selection problem. Table S4. The picture fuzzy criteria weight matrix and defuzzified values. Table S5. Linguistic importance evaluations for the sub-criteria of the LMD mode selection problem. Table S6. The picture fuzzy sub-criteria weight matrices and defuzzified values. Table S7. The picture fuzzy normalized evaluation matrices for the LMD modes. Table S8. The picture fuzzy decision matrix of the LMD mode selection problem. Table S9. The ranking similarity of the picture fuzzy MCDM methods
Genes (10): PLAC8, POLR3F, CDK5RAP1, NUCLEOLIN, CD82, TBL1XR1, SUPT20H, MIEN1, POLR3G, CKLF
